Paper: PMC9729304 (part 24 of 25)
Gene lists read by software from the paper's tables and supplementary files (Rummagene). Names were converted to human gene symbols, whatever the organism studied; row order is not kept.

Column: 41467_2022_35043_MOESM8_ESM.xlsx-ACI_TGFBRi_cluster7-gene
Caption: cell expressing G2/M cell cycle phase markers (G2/Mhigh) or progenitor-like cells expressing alveolar markers (Elf**5**)  Supplementary Dataset 5
Genes (959): ABCA1, ABCG1, ABHD14B, ABHD2, ACAA2, ACACB, ACER2, ACLY, ACP3, ACP6, ACRBP, ACSL4, ACSM3, ACTA1, ACTA2, ACTG1, ACTG2, ACVR2A, ADAMTS1, ADAMTS9, ADD3, ADGRA3, ADGRL2, ADIPOR1, AEBP1, AFF4, AGPAT4, AJUBA, AKAP9, AKR1B1, ALCAM, ALDH2, ALDH7A1, ALDOC, ALKBH5, ALPL, ANKH, ANKRD50, ANXA1, ANXA11, ANXA2, ANXA4, APOE, AQP5, AR, AREG, ARF3, ARF4, ARFGAP3, ARG1, ARHGAP20, ARHGAP8, ARHGDIA, ARHGEF25, ARL6IP5, ARPC1A, ARPC1B, ARPC3, ART4, ATF3, ATF6, ATP1A2, ATP1B3, ATP2B4, ATP5F1E, ATP5MG, ATP6AP2, ATP6V0C, ATP6V1B1, ATP6V1B2, AXIN2, AXL, AZIN1, BACE2, BAIAP2, BAIAP2L1, BAMBI, BARX2, BASP1, BAZ1A, BCHE, BCKDHA, BGN, BIRC3, BOC, BRI3, BRMS1, BSPRY, BST2, BTG1, BTN1A1, BZW1, C1GALT1, C1R, CABCOCO1, CACNA1A, CACNA2D1, CADPS2, CALD1, CALR, CAMK2N1, CAP1, CAPG, CAPZB, CARHSP1, CAV1, CAVIN1, CAVIN3, CCDC107, CCDC25, CCDC88C, CCN1, CCN2, CCND1, CCNG1, CCNG2, CCNL1, CD14, CD164, CD164L2, CD24, CD302, CD320, CD63, CD82, CD9, CDC42EP3, CDC50B, CDCP1, CDH1, CDH3, CDK14, CDKN1A, CDKN1B, CDKN1C, CDO1, CEBPB, CEMIP2, CEP85L, CFI, CGN, CGNL1, CHD1, CHIC2, CHMP4C, CHST1, CIRBP, CITED1, CITED2, CKB, CLCA1, CLDN3, CLDN4, CLDN7, CLIC1, CLU, CMPK1, CMTM5, CMTM8, CNN1, CNOT12, CNPY2, COL14A1, COL17A1, COL2A1, COL4A1, COL4A2, COL4A4, COL5A2, COL9A1, COL9A2, COMT, COQ10B, COX4I1, COX5A, COX6A1, COX8A, CPM, CPNE8, CRABP2, CRB3, CREB3L4, CREB5, CRISPLD2, CSAD, CSN1S1, CSN3, CSRNP1, CSRP1, CTBP2, CTDSPL, CTNNAL1, CTNNBIP1, CTNND2, CTSA, CTSB, CTSC, CTSD, CTSH, CWC15, CXCL1, CXCL16, CXCL2, CYP51A1, CYTH2, DAB2, DACT1, DACT3, DAD1, DDT, DEK, DGKI, DIPK2A, DKK3, DLK1, DLK2, DLL1, DNAJA1, DOT1L, DPEP1, DPYSL3, DSC3, DST, DUOX1, DUSP1, DUSP22, DUSP8, DYNLL1, ECI1, EDNRA, EEF2, EEF2K, EFEMP2, EFHD2, EGFR, EGR1, EGR2, EHD4, EHF, EID1, EIF1, EIF2S2, EIF3A, EIF3C, EIF3G, EIF3J, EIF4A1, EIF4E, EIF4G3, EIF4H, EIF5A, EIF6, ELF1, ELF3, ELF5, ELL, ELOA, EMP2, ENAH, ENC1, ENOX1, ENPP3, ENTPD1, EPAS1, EPB41L2, EPCAM, EPHA2, EPS15, ERBB3, ERF, ERRFI1, ESRP1, ETF1, ETS2, ETV1, ETV5, EVPL, EZR, F11R, F3, FABP5, FAM184A, FAM20C, FAM32A, FAM3C, FASN, FAT1, FBLIM1, FBLN2, FBXL22, FBXO32, FDPS, FERMT1, FERMT2, FGF1, FGFRL1, FHOD3, FILIP1L, FKBP5, FKBP9, FLNA, FLNB, FLT1, FMOD, FOS, FOSB, FOSL1, FOXN3, FOXO1, FRG1, FRMD6, FRYL, FST, FSTL1, FTH1, FUCA1, FURIN, FXYD3, FXYD5, GABARAP, GADD45B, GALNT2, GAS1, GAS6, GASK1B, GCNT1, GFUS, GGH, GGTA1, GKAP1, GNB2, GNG13, GNPDA2, GOLGA4, GOLIM4, GOLM2, GP2, GPC4, GPM6B, GPX8, GRB2, GSN, GSTA4, GSTP1, GTF2A1, GYPC, H3-5, H4C2, HACD1, HBEGF, HEPACAM2, HES1, HEXIM1, HGF, HIBADH, HINT2, HIRIP3, HIVEP3, HM13, HMGB2, HMGCR, HMGN2, HMGXB4, HNRNPAB, HNRNPF, HOOK1, HOPX, HSP90AA1, HSP90AB1, HSPA2, HSPA4, HSPA5, HSPA8, HTRA1, ICA1, ICAM1, ID3, ID4, IDH1, IER5L, IFI27, IFNGR2, IFRD1, IGF2R, IGFBP2, IGFBP5, IL17B, IL33, ING1, ING2, INHBB, IPO5, IQGAP1, IQGAP2, IRAG1, IRF1, IRF2BPL, IRS2, IRX1, IRX2, IRX4, ISG20, ITGA1, ITGA6, ITGB6, ITM2B, ITPKC, ITPR1, JAG1, JAG2, JAK2, JAM3, JMJD1C, JMY, JUN, JUNB, JUND, JUP, KCMF1, KCNK1, KCNQ5, KDM6B, KIDINS220, KIRREL1, KIT, KITLG, KLF3, KLF5, KLF6, KLHL23, KLHL29, KRAS, KRT14, KRT15, KRT18, KRT19, KRT23, KRT5, KRT7, KRT8, LALBA, LAMA1, LAMB1, LAMC1, LATS2, LBP, LDLR, LEFTY1, LENG8, LGALS3, LGALS7, LGMN, LHFPL6, LIFR, LIMS2, LITAF, LIX1L, LMO1, LMOD1, LPAR1, LPIN2, LPL, LRBA, LRP1, LRP12, LRP6, LSMEM1, LSR, LUZP1, LYPD3, MAEA, MAFF, MAFG, MAGI3, MAL2, MAN2A1, MANF, MAP1B, MAP7, MARCKS, MAT2B, MATN2, MBNL2, MBP, MDFI, MDFIC, MDK, MEF2A, MEF2C, MERTK, MET, METTL9, MEX3B, MEX3C, MFSD6, MGARP, MGLL, MGST1, MGST3, MIA, MICOS10, MIEN1, MLPH, MMP2, MOCS2, MRPL34, MSMO1, MSN, MSRB1, MSRB3, MT-ND4L, MT2A, MTMR10, MUC15, MUSTN1, MVP, MXD4, MYB, MYH11, MYL6, MYL9, MYLIP, MYLK, MYO5B, MYO5C, MYO6, MYOF, NACC2, NAP1L1, NCALD, NDEL1, NDFIP2, NDRG1, NDRG2, NDUFB8, NDUFB9, NECTIN1, NECTIN2, NEDD4, NEXN, NFIA, NHSL1, NIBAN1, NID1, NINJ1, NKAPD1, NME1, NME2, NOCT, NOTCH1, NPC2, NPDC1, NR4A1, NR4A2, NRG1, NRG2, NRIP1, NRP1, NT5E, NTF3, NTF4, NTMT1, NTRK3, NUCB2, NUDT4, NXPH3, OAT, OCLN, OLAH, OLFML2A, OSR1, OVOL1, OXCT1, P2RX4, P4HB, PABPC4, PABPN1, PAFAH1B1, PAIP2, PALS1, PAPSS1, PAQR5, PAQR6, PARD3, PARD6B, PARP9, PARVA, PAWR, PBXIP1, PCDH9, PCDHGC3, PCLO, PCNA, PCP4, PDGFA, PDGFC, PDIA3, PDLIM7, PEBP1, PEG3, PERP, PFN1, PGF, PGRMC2, PHACTR2, PHB1, PHF3, PHLDA3, PHLDB2, PHYH, PIK3R1, PKIB, PLA2G12A, PLAAT3, PLAC8, PLCB4, PLEKHA4, PLET1, PLIN2, PLK2, PLK3, PLOD1, PLP2, PLPP1, PLPP3, PLSCR1, PLTP, PLXDC2, PLXNB2, PMEPA1, PNISR, PNRC1, PODXL, POGLUT1, POPDC2, POR, PPFIBP1, PPIA, PPL, PPM1D, PPM1L, PPP1CA, PPP1R12A, PPP1R14A, PRAG1, PRDX1, PRDX4, PRELP, PRKRIP1, PRLR, PRNP, PRR27, PRSS22, PRSS23, PSAP, PSMB10, PSMB9, PSME1, PTBP3, PTGDS, PTGES, PTMA, PTMS, PTPN1, PTPRF, PVR, QSOX1, RAB11A, RAB11FIP1, RAB17, RAB25, RAB32, RAB3D, RACK1, RAI14, RALGDS, RASEF, RASL10A, RASL11A, RASSF1, RBBP6, RBM3, RBMS3, RBMX, RBP1, RBPMS, REEP5, RELA, RELL1, RELN, RERE, RFLNB, RHOQ, RHOV, RHPN2, RIPK1, RMDN1, RNASET2, RND1, RNF39, RNH1, ROBO2, ROGDI, RPL10, RPL12, RPL13, RPL14, RPL17, RPL18, RPL18A, RPL22L1, RPL23, RPL23A, RPL24, RPL28, RPL31, RPL35, RPL36, RPL36AL, RPL4, RPL41, RPL5, RPL6, RPLP0, RPLP1, RPN1, RPN2, RPS18, RPS20, RPS3, RPS5, RPSA, RRAS, RRBP1, RSRP1, RTN4, RUNX1, S100A10, S100A11, S100A16, S100A6, SAMD4B, SARAF, SASH1, SAT1, SBNO2, SCARA3, SCARA5, SCARB1, SCG5, SCNN1A, SCNN1B, SDC1, SDC4, SDCBP, SDF2, SDF4, SEC11C, SEC61B, SEMA3C, SEMA5A, SEMA6D, SERINC5, SERP1, SERPINB5, SERPINE2, SERPINH1, SESN1, SESTD1, SF1, SFN, SFR1, SFRP1, SFRP2, SGK1, SH2D4A, SH3GLB1, SHANK2, SLC10A1, SLC14A1, SLC1A1, SLC25A17, SLC25A4, SLC27A3, SLC30A4, SLC38A2, SLC3A2, SLC43A2, SLC44A1, SLC50A1, SLC66A2, SLC6A14, SLC6A6, SLC7A1, SLK, SLMAP, SMAD7, SMAGP, SMAP1, SMARCA2, SMIM14, SMIM22, SMTN, SNAI2, SND1, SOBP, SOCS1, SOCS3, SORBS1, SORT1, SOSTDC1, SOX10, SPARC, SPART, SPEG, SPINT1, SPINT2, SPRY1, SPTBN1, SREBF1, SRRM2, SRSF2, SRSF5, SSR2, ST14, ST6GALNAC2, STAP2, STARD10, STAT3, STC2, STEAP4, STK40, STRBP, STX16, SUB1, SVIL, SYNM, TACSTD2, TAF10, TAFA5, TAGLN, TAGLN2, TALDO1, TANC1, TAOK3, TAP1, TAPBP, TAX1BP1, TC2N, TECR, TF, TGFB1I1, TGFB3, TGFBR3, TGM2, THBS1, THRB, THRSP, TIMM13, TIMP1, TIMP2, TIMP3, TINAGL1, TIPARP, TJP2, TLE3, TLL1, TLN1, TMCC3, TMED10, TMED2, TMED3, TMED9, TMEM140, TMEM150C, TMEM200C, TMEM229A, TMEM47, TMEM59, TMSB10, TMSB4X, TNFAIP8, TNFRSF12A, TNFRSF21, TNFSF10, TNFSF12, TNS1, TNS3, TOB1, TOMM20, TOP1, TP63, TP73, TPD52, TPD52L1, TPM1, TPM2, TPM3, TPM4, TRAF4, TRIL, TRIM2, TRIOBP, TRPS1, TSC22D3, TSEN15, TSHZ2, TSPAN2, TSPAN3, TSPO, TSPYL1, TTC1, TTC28, TUBA1C, TUBB2A, TUBB4B, TUBB6, TXN, TXNIP, TXNL1, TXNRD1, UAP1, UBE2D1, UBE2L3, UFM1, UGT1A1, UPK1B, USP16, USP32, VAT1, VCAN, VCL, VIM, VMP1, VPS13C, VSIR, VTCN1, WEE1, WFDC2, WIPF1, WNT4, WNT6, XBP1, XDH, YBX3, YPEL3, YWHAE, YWHAG, YWHAH, ZBED3, ZBTB20, ZBTB21, ZBTB43, ZC3H12A, ZC3H18, ZFAND2A, ZFAND5, ZFP36, ZFP36L2

Column: 41467_2022_35043_MOESM8_ESM.xlsx-ACI_TGFBRi_cluster8-gene
Caption: cell expressing G2/M cell cycle phase markers (G2/Mhigh) or progenitor-like cells expressing alveolar markers (Elf**5**)  Supplementary Dataset 5
Genes (1008): AARSD1, ABHD8, ACAD9, ACO2, ACOT7, ACP6, ACTA2, ACTG2, ACTL6A, ACTR3, ACYP1, ADAMTS9, ADD1, ADGRG6, ADGRL2, ADH5, ADSS2, AGRN, AHCY, AHNAK, AHR, AK2, AKAP12, AKR1B1, AKT1, ALDH7A1, ALPL, ALYREF, ANAPC5, ANKRD11, ANKRD40, ANLN, ANO3, ANP32B, ANP32E, ANXA1, ANXA5, ANXA6, AP1S3, AP2M1, AP2S1, AP3S2, API5, AQP5, ARF4, ARF5, ARG2, ARHGAP11A, ARHGAP29, ARL2, ARL3, ARL6IP1, ARPC5L, ARSB, ASPM, ATAD2, ATAD5, ATF3, ATP1B3, ATP2B1, ATP2B4, ATP5F1A, ATP5F1B, ATP5F1E, ATP5IF1, ATP5MC1, ATP5MC3, ATP5ME, ATP5MG, ATP5PD, ATP5PF, ATP5PO, AURKB, AXL, BANF1, BARD1, BAZ1B, BBX, BCAP29, BCHE, BCL7C, BEX3, BGN, BIRC2, BIRC5, BMP7, BOLA2, BRCA1, BRCA2, BRD7, BRI3, BRIP1, BUB1, BUB1B, CABCOCO1, CACYBP, CALM1, CALM2, CALM3, CALML3, CALU, CAP1, CAPN6, CAPZB, CARS1, CASP8AP2, CAV1, CAV2, CAVIN1, CAVIN3, CBX3, CBX5, CCDC124, CCDC34, CCDC88A, CCN2, CCNA2, CCNB1, CCND2, CCT2, CCT6A, CCT8, CD24, CD48, CDC20, CDC25C, CDCA2, CDCA3, CDCA4, CDCA7L, CDCA8, CDH13, CDK1, CDK2AP1, CDK4, CDK5RAP2, CDKN1B, CDKN1C, CDKN2C, CDKN3, CDR2, CENPA, CENPC, CENPE, CENPF, CENPH, CENPK, CENPM, CENPN, CENPP, CENPU, CENPW, CEP112, CEP135, CEP164, CEP20, CEP55, CEP89, CFL1, CFL2, CHAF1A, CHCHD1, CHCHD6, CHSY1, CIB2, CIBAR1, CIP2A, CISD2, CIT, CKAP2, CKAP2L, CKAP4, CKAP5, CKB, CKS1B, CKS2, CLDN3, CLDN4, CLDN7, CLU, CMTM5, CMTM7, CMTM8, CNIH1, CNIH2, CNN1, COL14A1, COL17A1, COL18A1, COL2A1, COL4A1, COL4A2, COL5A2, COL6A2, COL7A1, COL9A1, COL9A2, COL9A3, COPA, COQ7, COTL1, COX5B, COX6A1, COX6B2, COX6C, COX7A2, COX7B, COX8A, COXFA4, CPE, CSAD, CSN1S1, CSRP2, CTBP1, CTNNAL1, CTNND2, CTSH, CUEDC2, CWC15, CXCL10, CYB5B, CYC1, CYCS, CYP51A1, DAG1, DARS1, DBF4, DBI, DCK, DCLK1, DCTPP1, DDAH1, DDIT4, DDX5, DEK, DEPDC1, DGKZ, DHFR, DHX29, DHX9, DIABLO, DIAPH3, DKC1, DLGAP5, DLK1, DNAJC10, DNAJC15, DNAJC2, DNAJC9, DNM1L, DNMT1, DOCK1, DPY19L1, DPY30, DSCC1, DSP, DSTN, DTL, DTYMK, DUSP14, DUSP6, DUT, DYNLL1, DYNLT1, DZIP1, ECT2, EDF1, EEF1A1, EEF2, EGR4, EHD1, EHF, EID1, EIF1B, EIF4G3, EIF5A, ELOB, ELOF1, EMD, EMID1, ENO1, EPB41L2, EPCAM, EPRS1, ERH, ERP29, ESCO2, ETS2, ETV1, ETV5, EXOSC8, EZH2, FABP5, FAM162A, FAM3C, FAM89B, FAT1, FBLN2, FBN1, FBXO2, FERMT2, FEZ1, FGFRL1, FH, FJX1, FKBP2, FKBP3, FKBP4, FKBP9, FLNA, FMOD, FMR1, FNDC1, FOXM1, FST, FSTL1, FTCD, FUT8, G0S2, G2E3, G3BP1, GABPA, GALNT2, GAPDH, GAR1, GAS2L3, GCLM, GCSH, GINS1, GINS4, GLRX3, GLRX5, GLTP, GMNN, GNAI2, GNL1, GOLM2, GOT2, GPC1, GPC3, GPC4, GPM6B, GPNMB, GPSM2, GPX7, GRN, GSS, GSTP1, GTF2A1, GTF2A2, GUF1, GUK1, H1-1, H1-2, H1-3, H1-4, H1-5, H2AC12, H2AX, H2AZ1, H2AZ2, H2BC12, H2BC17, HACD2, HADHA, HADHB, HAT1, HAUS3, HAUS4, HAUS6, HAUS7, HCFC1, HDAC1, HDAC2, HDGF, HDGFL2, HEPH, HIBADH, HIF1A, HIKESHI, HINT1, HIRIP3, HK1, HLTF, HMGB1, HMGB2, HMGN2, HMGN3, HMMR, HNRNPA1, HNRNPA2B1, HNRNPA3, HNRNPAB, HNRNPD, HNRNPH1, HNRNPM, HNRNPUL1, HNRNPUL2, HP1BP3, HPF1, HSD17B12, HSP90B1, HSPA14, HSPA1B, HSPB6, HSPD1, HSPE1, HUNK, HYPK, ID3, ID4, IDH1, IDH2, IDH3A, IDH3G, IDI1, IFI30, IFITM3, IFT27, IGFBP2, IGFBP3, IGFBP4, IGSF10, ILF2, ILF3, IMMT, INCENP, ING1, ING2, IQGAP3, IRF1, ISCU, ISYNA1, ITGA1, ITGA6, ITGB1, ITGB3BP, ITM2B, ITPR1, JAG1, JAG2, JAM3, JOSD2, JPT1, JUND, KANK1, KDELR2, KGD4, KIF11, KIF14, KIF15, KIF18A, KIF20A, KIF20B, KIF22, KIF23, KIF4A, KIF5B, KIFC1, KITLG, KLF6, KNL1, KNSTRN, KNTC1, KPNB1, KRT14, KRT15, KRT17, KRT18, KRT23, KRT5, KRT8, LAGE3, LALBA, LAMA1, LAMA5, LAMB1, LAMC1, LARP7, LDHA, LDHB, LGALS1, LGALS7, LHFPL6, LIG1, LMNB1, LMO1, LMO7, LPIN2, LPL, LRRC8C, LRRCC1, LRRN1, LSM1, LSM2, LSM3, LSM4, LSM5, LSM8, LYAR, MACROH2A2, MAD2L1, MAEA, MAGED1, MAGED2, MAP2, MAP2K2, MAPRE1, MASTL, MATN2, MATR3, MBD3, MCM2, MCM3, MCM4, MCM6, MCM7, MCM8, MCPH1, MDH1, MDH2, MDP1, MED14, METTL9, MIA, MIS18BP1, MKI67, MLF1, MLF2, MNAT1, MNS1, MOCS2, MORF4L2, MPC1, MPRIP, MRC2, MRFAP1, MRPL11, MRPL12, MRPL13, MRPL14, MRPL18, MRPL22, MRPL27, MRPS12, MRPS15, MRPS21, MSRB1, MSRB3, MT-ND5, MTHFD1, MTHFD2, MYBL1, MYBL2, MYEF2, MYH10, MYL12A, MYL9, MYOF, NAA38, NAA50, NAP1L1, NASP, NAV2, NCAPD2, NCAPD3, NCAPG, NCAPG2, NCAPH, NCOA7, NDC1, NDC80, NDE1, NDUFA11, NDUFA12, NDUFA2, NDUFA5, NDUFA8, NDUFA9, NDUFAB1, NDUFB2, NDUFB5, NDUFB6, NDUFB7, NDUFB8, NDUFB9, NDUFC1, NDUFS1, NDUFS4, NDUFS7, NDUFS8, NDUFV1, NDUFV2, NECAB3, NECTIN1, NEDD4, NEDD8, NEDD9, NELFE, NENF, NID1, NNAT, NNT, NOP10, NOP58, NPAT, NPM1, NPTN, NR4A1, NR4A2, NRG1, NRG2, NRM, NRP2, NRTN, NSD2, NSMCE1, NSMCE2, NSMCE4A, NT5E, NUBP1, NUCKS1, NUCLEOLIN, NUDCD2, NUDT21, NUDT4, NUF2, NUP88, NUP93, NUSAP1, NUTF2, NXPH3, OAT, OAZ1, ODF2, OPA1, ORC6, OSTC, OXCT1, P3H3, PA2G4, PAICS, PAPSS1, PARP1, PARPBP, PARVA, PBDC1, PBK, PBX3, PCDHGC3, PCLAF, PCNA, PDGFA, PDGFC, PDHA1, PDIA4, PDIA6, PDK3, PDLIM4, PDLIM7, PDS5B, PDZD8, PEBP1, PELO, PENK, PERP, PFDN4, PFN1, PGK1, PGLS, PGP, PGRMC2, PHF5A, PHGDH, PHLDA3, PHPT1, PIN1, PITHD1, PKIB, PKMYT1, PKN3, PKP4, PLET1, PLK1, PLK2, PLK4, PLOD1, PLPP1, PLS3, PLTP, PMF1, PNKD, PNP, PNRC1, POGLUT1, POLA1, POLE3, POLR2A, POLR2J, PPFIBP1, PPIA, PPIC, PPIE, PPIH, PPM1G, PPP1CC, PPP1R12C, PPP1R36, PRC1, PRDX1, PRDX4, PRELP, PRIM1, PRKACA, PRKRA, PRLR, PRMT1, PRNP, PRRC2A, PSAT1, PSIP1, PSMA3, PSMA4, PSMA5, PSMA6, PSMA7, PSMB1, PSMB2, PSMB5, PSMB6, PSMC2, PSMC3, PSMC5, PSMD1, PSMD11, PSMD12, PSMD13, PSMD2, PSMD7, PSPC1, PSPH, PTBP1, PTGES3, PTGFRN, PTMA, PTMS, PTN, PTPA, PTPRZ1, PTTG1, PYCR2, RAB5IF, RACGAP1, RAD18, RAD21, RAD50, RAD51, RAD51AP1, RAI14, RALA, RAN, RANBP1, RANGAP1, RAP1GDS1, RBBP4, RBBP7, RBL1, RBM17, RBM3, RBM8A, RBP1, RBPMS, RCC2, RCN1, RCN2, RDX, RECQL, REEP4, RELN, REXO2, RFC1, RFC2, RFC3, RFC4, RFC5, RFLNB, RGS10, RHOJ, RHOV, RNASEH2B, RNASEH2C, RNF187, RNF20, RNPS1, ROMO1, RPA1, RPA2, RPA3, RPIA, RPL10, RPL24, RPL5, RPP21, RPP30, RPRML, RPS2, RPS6KA1, RRAS, RRM1, RRM2, RTN1, RUVBL1, RUVBL2, RWDD1, RWDD4, SACK1D, SAMM50, SAP18, SAPCD2, SAXO6, SCD5, SCOC, SDHB, SDHD, SEC11A, SEC11C, SELENOH, SEMA3A, SEMA3C, SEMA3D, SEMA6D, SERBP1, SERPINE1, SERPINE2, SERPINF1, SERPINH1, SERTAD4, SESN2, SF3B2, SF3B5, SFR1, SFRP1, SFRP2, SFT2D2, SGO2, SHCBP1, SIVA1, SKA1, SKA2, SLC25A10, SLC25A3, SLC25A4, SLC35B1, SLC7A11, SLC7A5, SLF2, SLTM, SMAP1, SMARCA2, SMARCC1, SMC2, SMC3, SMC4, SMC6, SMCHD1, SMCO4, SNAI2, SNRPA, SNRPA1, SNRPB, SNRPC, SNRPD1, SNRPD3, SNRPF, SPARC, SPATS2L, SPC24, SPC25, SPCS1, SPDL1, SPINT2, SPRED1, SPRY1, SPTSSA, SQLE, SRGN, SRP19, SRP9, SRSF1, SSNA1, SSR1, SSR4, SSRP1, STIP1, STMN1, STON2, STRAP, STUB1, SUMO3, SUMO4, SUPT16H, SUZ12, SWI5, TACC1, TACC3, TAF13, TAF3, TAX1BP1, TBC1D1, TBC1D31, TCF19, TCHP, TCP1, TECR, TES, TFAP2C, TFDP1, TGFB1I1, THOC7, TIMELESS, TIMM21, TINAGL1, TK1, TLN2, TM4SF1, TMED1, TMEM107, TMEM59, TMEM97, TMPO, TMSB10, TMSB4X, TMTC3, TNS3, TOMM22, TOP2A, TOPBP1, TP53, TPD52L1, TPGS2, TPM4, TPR, TPX2, TRAK2, TRIB3, TRIL, TRIM29, TRIM37, TRIOBP, TRIR, TSEN34, TSLIG3A, TSPAN3, TTK, TUBA1A, TUBA1B, TUBB, TUBB4B, TUBB6, TUBG1, TUBGCP2, TXLNA, TXN, TXN2, TXNDC12, TXNDC17, TXNL4A, TYMS, U2SURP, UBC, UBE2C, UBE2E3, UBE2M, UBE2N, UBE2S, UBE2V2, UBL4A, UCHL5, UCP2, UHRF1, UPK1B, UQCRC1, UQCRQ, USP1, USP14, VAMP3, VCAN, VDAC2, VIM, VPS29, VPS35, VRK1, VWA1, WDR55, WDR83OS, WIPF1, XPO1, YAF2, YARS1, YBX1, YWHAH, YWHAQ, YY1, ZC3H13, ZCRB1, ZFP91, ZMAT2, ZWILCH

Column: 41467_2022_35043_MOESM8_ESM.xlsx-ACI_TGFBRi_cluster9-gene
Caption: cell expressing G2/M cell cycle phase markers (G2/Mhigh) or progenitor-like cells expressing alveolar markers (Elf**5**)  Supplementary Dataset 5
Genes (1413): AAMP, AARSD1, ABCA3, ABCF1, ABCF2, ABHD14B, ABHD17C, ABRAXAS2, ACAA2, ACADS, ACAT1, ACOT9, ACP1, ACP5, ACRBP, ACSL3, ACSL5, ACTA2, ACTG2, ACTL6A, ACY1, ACYP1, ADD3, ADI1, ADK, ADPRS, ADSL, AFDN, AGA, AGTRAP, AHCY, AHNAK, AHSA1, AIMP1, AIMP2, AK2, AKIP1, AKR7A2, AKT1S1, ALAD, ALCAM, ALDH2, ALDH7A1, ALDOA, ALG5, ALG8, ALYREF, ANAPC11, ANGPTL4, ANLN, ANO1, ANP32B, ANP32E, ANXA4, AP1S1, AP2S1, AP3S2, APEH, APEX1, APH1A, APH1B, APMAP, APOE, APP, AQP5, AREG, ARF5, ARFGAP2, ARFIP2, ARG1, ARHGAP11A, ARHGAP19, ARHGAP9, ARL2, ARL6IP1, ARL6IP6, ARPC1A, ARPC1B, ARPC5L, ARPIN, ARPP19, ARSB, ASF1A, ASF1B, ASH2L, ASPM, ATAD3A, ATAD5, ATF6B, ATP2A3, ATP5F1A, ATP5F1B, ATP5MC2, ATP6V1D, ATXN10, AURKA, AURKB, AVPI1, B2M, BABAM1, BAD, BAIAP2L1, BANF1, BARD1, BAX, BAZ1B, BCAM, BCAS2, BCCIP, BCHE, BCKDK, BCL2L12, BCO2, BDH1, BECN1, BEND5, BIK, BIRC5, BLM, BLMH, BLOC1S2, BLVRB, BOK, BOLA1, BRCA1, BRCA2, BRD3, BRD7, BRD8, BRMS1, BSG, BSPRY, BST2, BUB1, BUB1B, BUB3, BUD23, C1QBP, C2CD5, CABCOCO1, CACYBP, CADPS2, CALD1, CALM3, CAMK1, CAPG, CAPN2, CARD19, CARHSP1, CARNMT1, CBLC, CBX1, CBX3, CBX5, CCDC107, CCDC12, CCDC124, CCDC18, CCDC34, CCDC43, CCDC77, CCDC97, CCHCR1, CCNA2, CCNB1, CCND1, CCNK, CCNL1, CCS, CCT2, CCT3, CCT6A, CCT7, CCT8, CCZ1B, CD200, CD2BP2, CD302, CD59, CD63, CD82, CDC20, CDC25A, CDC37, CDC50B, CDCA2, CDCA3, CDCA8, CDK1, CDK2AP2, CDK5RAP2, CDKN2C, CDKN3, CDO1, CEBPB, CEBPD, CENPA, CENPC, CENPE, CENPF, CENPH, CENPK, CENPM, CENPN, CENPP, CENPU, CENPV, CENPW, CEP112, CEP20, CEP295, CEP55, CEP57, CEP70, CEP78, CEP89, CERS5, CFAP20, CFAP298, CFDP1, CGN, CHCHD1, CHCHD5, CHCHD6, CHD3, CHEK1, CHMP1A, CHMP6, CHST1, CHTOP, CIAO2A, CIRSR, CISD1, CIT, CITED1, CKAP2, CKAP2L, CKAP4, CKAP5, CKB, CKS2, CLCN3, CLDN3, CLDN7, CLIP2, CLN6, CLNS1A, CLPP, CLPTM1, CMC1, CMC2, CMPK1, CMTM7, CMTM8, CMTR1, CNN1, CNOT1, CNOT9, CNPY3, COA3, COL14A1, COL17A1, COL4A1, COL4A2, COMMD1, COMMD10, COMMD2, COMMD6, COPS3, COPS4, COPS5, COPS6, COPZ1, COQ6, COQ7, COQ9, CORO1B, CORO1C, COX17, COX5A, CP, CPSF1, CPSF2, CPSF3, CPT1A, CRABP2, CRB3, CREB3L4, CRELD2, CRYL1, CSRP2, CST6, CTCF, CTDNEP1, CTNNBIP1, CTSE, CTSL, CUEDC2, CWC15, CYB561D2, CYB5A, CYB5B, CYB5R3, CYC1, DAD1, DAP3, DAZAP1, DBI, DCAKD, DCTPP1, DCUN1D5, DCXR, DDB1, DDT, DDX23, DDX27, DDX39A, DDX39B, DEK, DEPDC1, DERA, DERL2, DHFR, DHPS, DHRS4, DHX29, DHX9, DIAPH3, DKC1, DLGAP5, DLST, DMXL2, DNAJB1, DNAJC1, DNAJC10, DNAJC17, DNAJC19, DNAJC2, DNAJC9, DNASE2, DNM2, DNMT1, DNPEP, DNPH1, DOHH, DPH1, DPM2, DPP7, DPY30, DSC2, DSCC1, DST, DTD1, DTL, DTYMK, DUSP8, DUT, DYNLL1, DYNLT1, E2F4, EBP, ECHDC1, ECI1, ECT2, EDEM2, EEF1A1, EEF1AKMT2, EEF1E1, EEF1G, EFS, EFTUD2, EGR1, EHMT2, EIF1AD, EIF2AK4, EIF2B2, EIF2B3, EIF2B5, EIF2S1, EIF3D, EIF3L, EIF4A3, EIF4EBP1, EIF5A, ELOF1, ELP6, EMC8, EML2, EMP2, ENAH, EPB41L3, EPS15, ERAP1, ERCC1, ERG28, ERH, ERP29, ERRFI1, ESCO2, ESD, ESRP1, ETFA, ETFB, ETS2, EXOC3, EXOSC2, EXOSC4, EXOSC5, EXOSC7, EXOSC8, EZH2, EZR, FAF1, FAF2, FAM111A, FAM184A, FAM216A, FANCD2, FARP1, FARSA, FBL, FBLN2, FBP2, FBXO32, FBXO5, FBXO7, FCF1, FDFT1, FDPS, FEN1, FERMT2, FH, FIP1L1, FKBP2, FKBP3, FKBP4, FLNA, FMC1, FNBP1L, FOXM1, FOXN3, FTH1, FTSJ3, FXN, FYRD1, G3BP1, G6PC3, GADD45GIP1, GALE, GALK1, GALNT7, GANAB, GAS2L3, GAS6, GCC2, GCDH, GCLM, GCSH, GFUS, GGH, GID8, GINS1, GINS2, GINS4, GIPC1, GLCE, GLRX3, GLTP, GMFG, GMNN, GNB2, GNL2, GNPNAT1, GOLPH3L, GOT1, GOT2, GP2, GPD1L, GPR108, GPSM3, GRB10, GRB7, GRHPR, GRK6, GRN, GSN, GSR, GSTA4, GSTM1, GSTO1, GSTT2, GSTZ1, GTF3A, GUF1, H1-1, H1-2, H1-3, H1-4, H1-5, H2AC12, H2AX, H2AZ1, H2AZ2, H2BC17, H3-3A, H3-3B, H3-5, H4C2, HACD3, HADHA, HAGH, HAT1, HAUS4, HAUS6, HAUS7, HDAC1, HDAC3, HDDC3, HDGFL2, HEBP2, HEMK2, HID1, HINT1, HINT2, HIRIP3, HMGB1, HMGB2, HMGCR, HMGN2, HMGN3, HMMR, HNRNPA3, HNRNPAB, HNRNPM, HNRNPUL1, HOMER2, HOOK2, HPF1, HSD17B12, HSPA14, HSPBP1, HSPD1, HTATIP2, HTT, IAH1, ICA1, ID4, IDH2, IDH3G, IFITM3, IFRD1, IFT122, IFT27, IFT52, IFT74, IGFBP2, IGFBP5, ILF2, ILKAP, IMP4, IMPDH1, INCENP, ING4, INO80C, INTS10, INTS11, INTS14, IQGAP2, IQGAP3, ISG20, ISY1, ISYNA1, ITGB3BP, ITPA, IVD, JAGN1, JAM3, JMJD1C, JPT1, KARS1, KAT14, KAT7, KCNK1, KDELR2, KIF11, KIF15, KIF18A, KIF18B, KIF20A, KIF20B, KIF22, KIF23, KIF2C, KIF3A, KIF4A, KIFBP, KIFC1, KITLG, KLF13, KLHL22, KLHL5, KNL1, KNSTRN, KPNA2, KRT14, KRT15, KRT17, KRT18, KRT5, KRT7, KRT8, LAD1, LAGE3, LAMP2, LAMTOR1, LAMTOR2, LAPTM4B, LARP7, LASP1, LCMT1, LEFTY1, LEO1, LGALS7, LGMN, LIG1, LMNB1, LMOD1, LMTK2, LONP1, LRBA, LRRC45, LRRFIP1, LSG1, LSM1, LSM2, LSM3, LSM4, LSM5, LSM8, LYAR, LYPD3, LYRM2, LYSMD2, LZTS2, MACROH2A1, MAD2L1, MAD2L2, MAL2, MAN2B1, MANF, MAPK13, MARVELD3, MASTL, MBD3, MBOAT1, MCM2, MCM3, MCM4, MCM5, MCM6, MCM7, MCM8, MCRS1, MDC1, MDH1, MDK, MDP1, MEAF6, MED10, MED11, MED19, MED28, MED29, MELK, METTL26, METTL5, MFGE8, MFSD6, MICOS10, MICU2, MIEN1, MINPP1, MIPEP, MIS18BP1, MIX23, MKI67, MKKS, MLF2, MLPH, MMP15, MNAT1, MND1, MNS1, MPC1, MPDZ, MPHOSPH6, MPND, MPST, MPV17L2, MPZL2, MRFAP1, MRPL11, MRPL12, MRPL13, MRPL14, MRPL15, MRPL16, MRPL17, MRPL18, MRPL2, MRPL20, MRPL21, MRPL22, MRPL23, MRPL27, MRPL28, MRPL32, MRPL35, MRPL36, MRPL37, MRPL38, MRPL39, MRPL4, MRPL45, MRPL50, MRPL54, MRPL55, MRPL58, MRPS11, MRPS12, MRPS14, MRPS15, MRPS16, MRPS18A, MRPS18B, MRPS2, MRPS21, MRPS22, MRPS24, MRPS25, MRPS26, MRPS28, MRPS34, MRPS5, MRPS9, MRTO4, MSH2, MSRB2, MT-CO1, MT2A, MTCH2, MTHFD1, MTHFD1L, MTHFS, MTX1, MVB12A, MYB, MYBBP1A, MYG1, MYH10, MYH11, MYL6, MYL9, MYLK, MYO6, NAA38, NABP2, NACA, NANS, NAP1L1, NAXD, NCAPD3, NCAPG, NCAPG2, NCAPH, NCOA7, NDC1, NDC80, NDE1, NDRG2, NDUFA12, NDUFA2, NDUFA8, NDUFAB1, NDUFAF3, NDUFS1, NDUFS3, NDUFV1, NDUFV2, NECAP2, NEDD4, NEDD8, NEK2, NELFB, NELFE, NEXMIF, NEXN, NFU1, NHERF2, NIBAN1, NIN, NIPSNAP1, NIPSNAP2, NIPSNAP3B, NLE1, NME2, NMI, NMRAL1, NOL11, NOL7, NONO, NOP16, NOP58, NPEPL1, NPM1, NPTX2, NR2F6, NRG1, NRM, NSD2, NSFL1C, NSMCE1, NSMCE4A, NSUN2, NT5C3B, NT5DC2, NTAN1, NTPCR, NUBPL, NUCKS1, NUDC, NUDCD1, NUDCD2, NUDT1, NUDT14, NUDT16L1, NUDT2, NUDT21, NUDT22, NUDT4, NUDT5, NUDT8, NUF2, NUFIP1, NUMA1, NUP133, NUP205, NUP210, NUP37, NUP43, NUP88, NUSAP1, NUTF2, NXT1, ODF2, ODF2L, OGFOD3, OLA1, OLFML2A, ORAI1, ORMDL2, OSGEP, OSTC, OXCT1, P2RX4, PA2G4, PABPN1, PAICS, PAK1, PAK4, PAM, PANK2, PAQR5, PARK7, PARL, PARP2, PBDC1, PBK, PCCB, PCK2, PCLAF, PCP4, PDAP1, PDE4B, PDHB, PDIA4, PDLIM1, PDPN, PELP1, PES1, PFAS, PFDN1, PFDN2, PGAM5, PGK1, PGP, PHB1, PHF20, PHF5A, PHLDA1, PHLDA3, PIGT, PIM3, PIMREG, PIN1, PIR, PKIB, PKIG, PKMYT1, PLAAT3, PLAU, PLCB3, PLCB4, PLCL2, PLEK2, PLEKHH3, PLEKHJ1, PLGRKT, PLK1, PLK4, PLK5, PLP2, PLPP2, PLPP3, PMEPA1, PMF1, PMM2, PNO1, POF1B, POLA1, POLD1, POLD2, POLD3, POLE, POLE3, POLR1H, POLR2A, POLR2B, POLR2C, POLR2E, POLR2G, POLR2J, POLR2K, POLR3GL, POLR3H, PON2, POP7, POR, PPA2, PPIA, PPIC, PPIE, PPIH, PPIL1, PPM1G, PPP1CA, PPP1CC, PPP1R14B, PPP1R1B, PPP5C, PRADC1, PRC1, PRDX2, PRDX3, PREP, PRIM1, PRKAB1, PRKAR2B, PRLR, PRMT5, PRNP, PRPF19, PRPF40A, PSAP, PSIP1, PSMA2, PSMA3, PSMA4, PSMA5, PSMA6, PSMB10, PSMB3, PSMB5, PSMB6, PSMB9, PSMC1, PSMC2, PSMC3, PSMC5, PSMD12, PSMD13, PSMD14, PSMD2, PSMD3, PSMD4, PSMD5, PSMD6, PSMD8, PSME1, PSME2, PSME3, PSMG1, PSMG2, PSMG3, PSMG4, PSPH, PTCD3, PTDSS2, PTGES3L, PTK2B, PTMA, PTPA, PTRHD1, PTTG1, PUS1, PYCR3, QDPR, RAB13, RAB25, RAB32, RAB3D, RAB4B, RAB8A, RAC1, RACGAP1, RACK1, RAD21, RAD23A, RAD50, RAD51, RAD51AP1, RAMAC, RAMP2, RAN, RANBP1, RANGAP1, RAP1GAP, RARS1, RASEF, RASL10A, RAVER1, RBBP7, RBM10, RBM28, RBM3, RBM42, RBM6, RBMX, RBMX2, RBP7, RBPMS, RBX1, RCE1, RDM1, REEP4, REXO5, RFC1, RFC2, RFC3, RFC4, RFC5, RGS12, RGS3, RHOV, RILPL2, RING1, RIPPLY3, RNASEH2A, RNASEH2B, RNASEH2C, RNF114, RNF126, RNF20, RNF5, RNF7, RNPS1, ROGDI, RPA1, RPA2, RPA3, RPF2, RPGRIP1L, RPL13A, RPL15, RPL18, RPL18A, RPL29, RPL4, RPL6, RPLP0, RPN1, RPN2, RPS19BP1, RPS2, RPS27L, RPS4Y2, RPS5, RPS6KB1, RPSA, RRM1, RRM2, RRP15, RRP1B, RSPH9, RTCA, RTEL1, RTF2, RTRAF, RUNDC1, RUVBL1, RUVBL2, RWDD1, S100A6, SACK1F, SAE1, SAP18, SAPCD2, SAR1A, SCAP, SCOC, SDAD1, SDF2L1, SDF4, SDHAF1, SDHB, SDHD, SEC61B, SELENOH, SEMA5A, SERBP1, SERINC2, SERINC5, SF3A1, SF3A3, SF3B2, SF3B3, SFRP1, SFXN1, SGO2, SGTA, SH2D4A, SH3GLB2, SHISA8, SIDT1, SIGMAR1, SIPA1L1, SIVA1, SKA1, SKA2, SKA3, SKAP2, SKIC8, SLC1A5, SLC25A10, SLC25A3, SLC25A39, SLC35A3, SLC3A2, SLC50A1, SLC68A1, SLFN13, SMARCA4, SMARCC1, SMARCD2, SMC1A, SMC2, SMC3, SMC4, SMCO4, SMIM12, SMIM22, SMIM31, SMNDC1, SMS, SMYD2, SND1, SNF8, SNORC, SNRNP25, SNRNP40, SNRPA, SNRPA1, SNRPB, SNRPC, SNRPD1, SNRPD3, SNW1, SNX1, SNX5, SOCS5, SORT1, SPARC, SPC24, SPC25, SPCS1, SPCS2, SPCS3, SPDEF, SPDL1, SPG7, SPINT1, SPOUT1, SPR, SPTBN2, SREBF1, SRP19, SRP9, SRRM1, SRSF1, SRSF2, SRSF3, SRSF7, SRSF9, SSR1, SSR2, SSR4, SSRP1, SSX2IP, ST13, ST14, STARD10, STARD7, STAT3, STC2, STEAP4, STIL, STK38, STK39, STMN1, STOML2, STRBP, STUB1, SUGT1, SUMF1, SUMO4, SUPT16H, SUZ12, SYNGR1, SYTL2, TACC3, TACSTD2, TAF10, TAF13, TAF15, TAF3, TAGLN, TAGLN2, TALDO1, TAPBP, TARS2, TBC1D31, TBX3, TCF19, TCP1, TDG, TECR, TEN1, TESC, TEX30, TFAM, TFDP1, TFG, TGFBR3, THBS1, THOC3, THOP1, THRAP3, THYN1, TIAL1, TIFA, TIMCC, TIMELESS, TIMM10, TIMM13, TIMM17A, TIMM22, TIMM23, TIMM50, TIMM8B, TIMP3, TIPARP, TJP3, TK1, TKT, TMED1, TMED10, TMED4, TMED9, TMEM107, TMEM109, TMEM150C, TMEM208, TMEM222, TMEM47, TMEM54, TMEM63A, TMEM70, TMEM98, TMEM9B, TMOD3, TMPO, TMSB4X, TNFRSF21, TOM1L1, TOMM5, TOP2A, TOPBP1, TOX3, TP53, TP53I11, TPD52, TPM1, TPM2, TPM4, TPPP3, TPT1, TPX2, TRAF4, TRAP1, TRAPPC1, TRAPPC4, TRAPPC5, TRIB1, TRIM17, TRIM28, TRIM59, TRMT112, TSEN34, TSG101, TSLIG1, TSLIG3C, TSN, TSPAN13, TST, TTC5, TTK, TUBA1B, TUBA4A, TUBB, TUBB4B, TUBG1, TUBGCP2, TUFM, TUFT1, TUSC3, TWNK, TXLNG, TXN, TYMS, UACA, UBA5, UBE2C, UBE2L3, UBE2L6, UBE2S, UBL4A, UBQLN1, UBR7, UBXN8, UCHL5, UHRF1, UMPS, UNC119, UNC119B, UNG, UPK3A, UQCC2, UQCRC1, UQCRFS1, UQCRH, UQCRQ, USP1, USP3, USP39, USP5, UTP11, UTP14A, UXS1, VAC14, VAPB, VARS1, VDAC1, VIM, VPS36, VPS37B, VPS50, VRK1, WASHC3, WDHD1, WDR12, WDR18, WEE1, WFDC2, WNK4, WNT4, WNT7B, XBP1, XPNPEP1, XTBD1, YBX3, YIPF3, YJU2, YWHAE, ZBTB43, ZC3H15, ZCCHC17, ZDHHC2, ZFAND5, ZFP36L2, ZMAT5, ZNRD2, ZPR1, ZWILCH
